Source: Rummagene, which extracts columns of genes from supplementary tables. Genes are given as human symbols even where the study used another organism, and not in the table's order.

Genes (10): SLC26A3 SLC4A7 SLC16A4 SLC4A4 SLC16A1 SLC38A5 SLC9A1 SLC6A4 SLC16A3 SLC26A8
Column: v1.xml-Table_2-Unnamed_0

Genes (50): SLC16A3 TLR5 CA9 PNCK SLC9A4 GHRL ANO1 KCNN4 CLDN18 CHRNA7 SLC2A1 TTLL2 KIAA1549L CTNNA2 TPSAB1 CLDN1 PLCB3 SLC26A2 MUC5AC CLDN3 IL6R HAAO AMOTL1 HBA1 ACMSD FMN1 CCL14 HBB MAGI1 CCL19 GIPR TPSB2 CALCRL CPB1 ESAM S100A9 TIAM1 CLDN15 HDC SLC10A2 GLP1R ALAS2 ATP1A1 HBA2 SLC26A7 CCL18 FFAR2 CTSG ITPR1 S100A8
Column: v1.xml-Table_3-Gene_Symbol

Genes (5): P2RY2 SLC26A8 CLDN12 SLC9A1 SLC4A7
Column: v1.xml-Table_4-Gene

Paper: PMC7772227
